Gene lists read by software from the paper's tables and supplementary files (Rummagene). Names were converted to human gene symbols, whatever the organism studied; row order is not kept.

Genes (40): IGFBP3, SHC1, EGF, FN1, TF, KNG1, SERPINA1, NFKB1, IGF1, POMC, CST3, GAS6, ALB, JAK2, IL4, GNB3, CXCL8, TNF, PF4, AGTR1, SERPINE1, EDN1, APP, VEGFA, TIMP1, SPP1, APOB, TGFB1, FGF23, RHOA, INS, TP53, IL10, APOE, GRB2, RELA, IL6, AGT, AKT1, APOA1
Column: 12920_2022_Article_1370.nxml--Name
Caption: confirmed genes were used to conduct drug-gene interaction analysis and an initial list of 3**4**  Details of the 34 drugs that potentially target of the 26 core genesFGF23TFVWFIL6VEGFAP4HBSPP1EGFSERPINE1ALBAPOBCST3APOEGAS6APOA1CPFN1HGFTGFB1IGFBP3APP

Genes (39): CASR, IRS1, GRK2, TLR4, MMP9, VWF, ITGAM, PTH, ADRB2, GAST, CASP3, PPARG, APOC3, CCL5, CP, CDKN1A, HSPG2, CD4, KIT, IL1B, CXCR2, HGF, CD40LG, LPL, ESR1, IL2, LEP, CALCA, HIF1A, SMAD3, ICAM1, SST, CCL2, P4HB, TAC1, MMP2, SMAD4, CCR5, LRP1
Column: 12920_2022_Article_1370.nxml--Name_1

Genes (21): APP, APOE, FGF23, IGFBP3, SERPINE1, SPP1, APOB, ALB, IL6, P4HB, VEGFA, APOA1, CP, HGF, TF, TGFB1, VWF, EGF, CST3, FN1, GAS6
Column: 12920_2022_Article_1370.nxml--Genes

Paper: PMC9548100
